Paper: PMC10603195 (part 4 of 12)
Gene lists read by software from the paper's tables and supplementary files (Rummagene). Names were converted to human gene symbols, whatever the organism studied; row order is not kept.

Column: DataSheet5.xlsx-DEGs_ontology-Unnamed_40
Caption: Click here for additional data file
Genes (258): ACACB, ACVR1B, ADAM17, ADAM19, ADAM9, AGO3, ALDH3B1, ALS2CL, ANAPC2, APH1B, ARHGAP21, ARHGEF2, ARHGEF28, ARHGEF9, ATF4, ATG12, ATXN2, B4GALT6, BAG6, BAIAP2, BAZ2A, BCL10, BCL2L13, BIRC2, BIRC3, BMF, BMP4, BMP7, BRMS1, CAB39, CARD16, CCNB2, CDC34, CDCA8, CEACAM1, CEBPA, CHMP4C, CHTOP, CLASP2, CLEC7A, COPA, CREB1, CREBBP, CSTA, CTBP2, CTDSP1, CTNNA1, CUL1, CYP27B1, DAAM1, DAB2, DDIT3, DHDDS, DIAPH3, DKC1, DNAJB11, DNAJB2, DVL3, DYNC1LI1, DYNC1LI2, EGFR, EID1, EIF2AK4, EIF4EBP2, EPAS1, EPHA2, EPPK1, ERCC4, ESR1, FASTKD5, FGD6, FGFR2, FN1, FOXC1, FOXO1, FOXO4, FRS2, FURIN, FXR1, GADD45B, GAS6, GATA3, GATAD2A, GNB1, GRB7, GRK2, GRN, GTF2E1, GTPBP4, HAUS2, HGS, HIF1A, HMGCR, HUS1, ID2, IFT122, IL1R1, IL23A, INCENP, IRAK1, IRF3, ITGA6, JAG1, JUN, KIF20A, LATS2, LIMK1, LIMS1, LLPH, LMO7, LRP6, LYN, LZTFL1, MAP2K6, MARK3, MARK4, MDM2, MED22, MET, MICALL1, MPP7, MRTFB, MSH2, MTDH, MTERF4, MTMR4, MYADM, MYO6, NCBP3, NDFIP2, NEDD4, NEDD9, NEU4, NFKB1, NFKBIE, NHLRC1, NID1, NIP7, NLRC5, NLRP1, NOG, NOTCH3, NR1D1, NR1H3, NRG1, NUAK2, NUP205, NUP58, OCLN, PARD6A, PARP9, PCBP2, PDGFB, PDS5B, PELI3, PER1, PFN1, PIAS1, PIBF1, PIK3C3, PIK3CA, PIK3R3, PKMYT1, PLA2G6, PLAA, PLCG1, PLPP6, PMAIP1, POM121, PPARG, PPIF, PPP1R15A, PPP2CB, PPP3R1, PRELID1, PRKCQ, PSEN1, PSMB7, PSMC6, PSMD13, PSMD14, PSME4, RAB11A, RAB36, RAB3GAP1, RALB, RAP1A, RAPGEF2, RAPGEF3, RASAL2, RBBP4, RBM39, RC3H2, RELA, RHPN1, RIN1, RNF126, RNF144B, RNF167, ROCK1, RPS27A, RRAD, RRAGA, RTN4, RXRB, SAV1, SDCCAG8, SEC23A, SFPQ, SGK1, SHPK, SIRT3, SKI, SLF2, SMAD2, SOCS3, SON, SQSTM1, SRF, STK3, STK4, STOX1, STRN, STX16, SUB1, TAF9, TAOK2, TFAP2C, TFAP4, TGFB1, THAP1, TIAM1, TIRAP, TLN1, TLR3, TNIP1, TP53, TRAF6, TRIB3, TRIM33, TUBA4A, TUBB4B, TXNIP, UBC, UBE2E1, VCL, VEGFA, VPS11, VPS26B, WAC, WDFY2, WNT3, WNT7A, XRN2, ZNF268, ZNF395, ZNF622, ZNF827

Column: DataSheet5.xlsx-DEGs_ontology-Unnamed_41
Caption: Click here for additional data file
Genes (263): AAMP, ABL1, ACACA, ADAMTS15, ADRB2, AGPAT3, AHNAK2, AKAP17A, AP2B1, ARHGAP17, ARHGAP25, ARHGEF1, ARHGEF2, ATF4, ATG101, AXL, B4GALT4, BAK1, BBS2, BCL2L11, BCL2L2, BID, BIN1, BIRC3, BLVRB, BLZF1, BMF, BMP4, BTBD10, CACUL1, CARD11, CBX5, CCDC88A, CCNB1, CDCA8, CDK8, CDKN2C, CENPT, CHMP4B, CLEC7A, CLIP1, CRABP2, CREB1, CREBRF, CRK, CSNK1E, CSNK1G2, CTDSP2, CUL1, CUL9, CYP27B1, CYP2U1, DAAM1, DDIT3, DIAPH3, DLC1, DR1, DUSP7, DVL3, EFNA1, EGFR, EHHADH, EIF2AK3, EIF4G2, EPB41, EPHA2, ERCC1, F2RL1, FANCD2, FBXO10, FCHO1, FERMT2, FGFR2, FLNA, FMNL2, FOSL1, FOXO1, FOXO3, FOXP1, FRS3, FUT8, FXR2, FZD4, GADD45A, GATA2, GATA3, GATA6, GNA13, GNB1, GNB4, GNL3, GRB7, GTF2E2, HAUS2, HAX1, HBEGF, HEATR1, HMOX2, IGF2BP3, IGFBP2, IL1B, IL1R2, IL6, IQGAP1, IRAK1, ITCH, JUN, KCTD10, KCTD6, KDM7A, KIF20A, KIF2A, KIFC1, LAMA1, LARP1, LIF, LMAN2L, LYN, MAP4K4, MAPK8, MAPKAPK2, MAPKAPK3, MAPRE1, MEAF6, MORF4L1, MRTFA, MTA3, MTMR4, NDFIP1, NEDD4L, NFKB1, NHERF1, NIF3L1, NLRC5, NOTCH1, NOTCH2, NPAS2, NR1D1, NR4A1, NSMF, NUAK1, NUP160, OAS1, OSGIN1, PABPC1, PAFAH1B1, PATZ1, PDGFB, PDS5A, PDS5B, PHF20L1, PHLDB2, PKMYT1, PKP1, PLCG1, PLK3, PLPP1, PLPP6, PMAIP1, PODXL, POM121, PPARG, PPM1B, PPP1R15B, PPP2CA, PPP2CB, PPP2R3C, PRKAR1B, PRKCQ, PROC, PRPF3, PSMC4, PSMD12, PSMD13, PSME3, PSRC1, PTK2, PTPRB, PTRH2, RAB11A, RAB35, RAB6A, RAB7A, RAD17, RAN, RAP2B, RAPGEF4, RELA, RFX5, RHOBTB3, RIN1, RIN2, RNF169, RNF2, RNF41, ROCK1, ROCK2, RPS27A, RREB1, RRP7A, SASH1, SBNO2, SEH1L, SH3RF2, SHC1, SMAD3, SMAD4, SMAD6, SMARCA4, SMO, SNX25, SOCS1, SOS2, SPRY1, SQSTM1, SRC, STK3, STK38L, STXBP3, TAB2, TAF9, TANK, TAOK1, TAX1BP1, TBC1D13, TCF7L2, TCP1, TERF2IP, TGFA, TGFB2, THBS1, TIAM1, TIMM50, TMEM115, TNFRSF1A, TP53, TRAF3, TRAF6, TRIB1, TRIB2, TTBK2, TUBA4A, TWIST2, TXNIP, UBA6, UBC, UBE2E2, UBE2N, UBE4B, UBQLN1, USP14, VANGL1, VASH1, VPS25, VPS4B, WDR45B, WNT7A, XBP1, ZFP36L1, ZNF14, ZNF24, ZNF274, ZPR1

Column: DataSheet5.xlsx-DEGs_ontology-Unnamed_42
Caption: Click here for additional data file
Genes (249): ABR, ACVR1B, ADAM17, ANP32A, ARHGEF1, ARHGEF2, ARHGEF5, ARPC5, ATF4, ATG7, ATP6V0A2, AURKA, B4GALT5, BCL2L1, BCL2L11, BHLHE40, BIN1, BMP2, BMP7, BRPF1, BTN2A2, CAMTA1, CAPZA1, CARD16, CBX4, CCNB1, CDC25B, CDC34, CDK1, CDK17, CDK9, CENPA, CENPK, CHMP4C, CLEC7A, CORO1C, CREBBP, CRY1, DAAM1, DAB2, DCP2, DCTN2, DCUN1D3, DDX39B, DEDD2, DLX5, DYNC1I2, DYNC1LI2, E2F4, ECT2, EDAR, EFNA5, EGR3, EIF4G1, ERBB3, EZR, FBXO10, FBXO11, FBXO45, FERMT2, FITM2, FNIP1, FOSB, FOXC1, FOXO1, FOXO3, FOXO4, FOXO6, FSCN1, FURIN, FXR2, FZD7, GADD45A, GATA2, GBP2, GLIS2, GLUD1, GOSR1, GRB7, GRPEL1, HAUS2, HAX1, HDAC2, HELZ2, HGS, HIF1A, HNRNPA2B1, HOXB3, HSPA1B, HSPA8, HSPG2, IFT122, IGF2BP2, IL17RA, IL1B, IL33R, IL6, INHBA, IRAK2, IRF3, JAG1, KAT6A, KDM4D, KHDC1, KIF20A, KIF4A, KIFC1, KLF5, KLHL22, KMT2D, LARP1, LMO7, LRP5, MAML3, MAP2K7, MAPK3, MAPK8, MAPKAPK2, MEAF6, MICAL1, MORF4L1, MST1R, MTDH, MTMR2, MTMR4, MYADM, NAPG, NAV3, NDRG4, NEDD4, NEDD4L, NEK9, NFATC3, NFE2L2, NFKBIB, NLRC5, NLRX1, NOL7, NPAS2, NPC1, NRAS, NUAK1, NUAK2, NUP160, NUP54, OBSL1, OPTN, OSGIN1, PAF1, PAX8, PDGFA, PDGFB, PDGFD, PDS5A, PELI1, PELI3, PFDN1, PFDN4, PIK3CA, PLK2, PLPP3, POM121C, PPARA, PRICKLE1, PRKCD, PRKCQ, PSME3, PSME4, PTK2, PTK2B, RAB5A, RAD51D, RALA, RAP1A, RCE1, RELA, REST, RFX3, RGCC, RHNO1, RHOB, RHPN2, RIN2, RNF40, ROCK2, RRM2, RRP1B, RXRA, S1PR1, SAR1B, SASH1, SDCBP, SET, SETX, SGK3, SH3BP5L, SHMT1, SIK1, SINHCAF, SKA2, SKIL, SMAD4, SMARCA2, SNW1, SOAT1, SOCS6, SPTBN1, SRC, SRPRA, STAM2, STK24, STX2, STX5, TAB1, TAF7, TANK, TBC1D14, TBCE, TELO2, TGFB1, TGFB2, THAP12, TIAM1, TMEM87A, TMEM98, TNIK, TNIP2, TP53BP2, TRABD2A, TRAF6, TUBA4A, TXN, UBC, UBE2V2, UBR4, USP14, VCL, VPS25, WASF2, WDR81, WNT4, WNT5A, WNT9A, WWTR1, YES1, ZBTB7A, ZFHX3, ZNF24, ZNF268

Column: DataSheet5.xlsx-DEGs_ontology-Unnamed_43
Caption: Click here for additional data file
Genes (255): ABL1, ADRB2, AKT1S1, ALPK1, ARHGAP21, ARHGEF2, ARL6, ATF7, BAMBI, BBS12, BCL2L1, BIK, BLZF1, BMP7, CALR, CAMK2N2, CAMKK2, CAPZA2, CARD11, CBL, CBX5, CBX8, CCDC88A, CCNA2, CCNB2, CDC42EP4, CDCA2, CDCA8, CDH11, CDK1, CDK6, CDK9, CDKN2A, CENPL, CHML, CLK4, CORO1A, CREB1, CRY1, CSF1R, CSNK2B, CTBP2, CTDP1, CUL1, CUL9, CYP27B1, DCUN1D4, DDIT3, DDX6, DHX36, DIAPH3, DKK1, DLC1, DSG2, DUSP22, DVL3, DYNC1H1, EFNA5, EGR2, EIF6, ERBB2, ERCC4, EREG, ESR1, ESRP2, EZR, FBXO10, FBXO11, FBXO45, FBXW2, FCHO2, FDX1, FERMT2, FGD4, FUT1, FXR1, FYN, FZD1, GADD45B, GATA6, GBP2, GNB4, GRB7, GRPEL2, GTF2E1, HDAC2, HDGF, HELZ2, HEXIM1, HIF1A, HIP1R, HLA-B, HMGCR, ID3, IFT22, IRAK1, IRF3, ITPR3, IVNS1ABP, JAG1, KIF2A, KLC4, KLF4, KLF5, KLHDC2, KREMEN1, LATS2, LTBR, LYN, MAGED1, MAML3, MAP3K3, MAP4K3, MAPK3, MAPKAPK2, MARK4, MBTD1, MDM2, MDM4, MED9, MIER1, MKS1, MLEC, MMP9, MON1A, MOV10, MYH10, NEDD4L, NEURL1, NFAT5, NFATC2, NLRP3, NLRX1, NMD3, NOLC1, NOTCH1, NR4A2, NUAK2, NUP160, NUP98, OAS1, OPTN, OSGIN1, OSGIN2, PAIP2, PAK6, PDCD10, PDGFB, PFDN2, PFN1, PIK3CA, PIK3R3, PKIA, PKP1, PLIN3, PLPP2, PMAIP1, POM121C, PPARA, PPARD, PPARG, PPM1A, PPP2CA, PPP2CB, PRDX2, PRKAR1B, PRPF38B, PSMA7, PSMC6, PSMD12, PSME4, PTCH1, PTK2, PTPN2, PXDN, RAB7A, RABL2B, RACGAP1, RAD18, RAD21, RALB, RALGDS, RAP1A, RAP1B, RAPGEF3, RBBP4, RBCK1, RCHY1, RDH11, RHOBTB3, RIN2, RPS27A, RXRB, SACK1D, SBNO2, SDE2, SEC22C, SEH1L, SFPQ, SGK1, SHC1, SIAH1, SIK1, SINHCAF, SIRT1, SKA2, SOS2, SPTBN1, SQSTM1, SRC, SRF, STAT6, STK26, STK36, STX17, STX1A, TADA2A, TAF6L, TANK, TAOK3, TARDBP, TBC1D23, TBCE, TFAP4, TGFA, TGFB1, TGFB2, THAP7, THRAP3, TIMELESS, TOM1L1, TP53, TP53BP2, TRAF6, TRAM1L1, TRIB1, TRIM14, TSLP, UBA2, UBC, UBE2J1, UBE2R2, VDR, VEGFA, VEGFB, WDR24, WNT10A, WNT7B, XBP1, ZBED3, ZBTB7A, ZBTB7B, ZKSCAN3, ZNF268, ZSCAN25

Column: DataSheet5.xlsx-DEGs_ontology-Unnamed_44
Caption: Click here for additional data file
Genes (233): ABCE1, ABI1, ADAM22, ADTRP, AGO2, AKT1S1, AMER1, ARF6, ARHGAP21, ARHGEF1, ARHGEF2, ARHGEF5, ARPP19, ATF4, ATG7, ATP6V1D, AXIN1, BAG6, BAMBI, BAZ2A, BCL9L, BICRAL, BIRC2, BIRC5, BLZF1, BMP4, BRMS1, BUB3, CAPN10, CBLL1, CCDC88C, CCNA1, CCNB1, CCNB2, CCNY, CD46, CDC42EP4, CDK18, CDK6, CEP83, CHMP2B, CLK3, CLN8, COL1A1, COPG2, CREBBP, CSNK2B, CTBP2, CTNNB1, CUL1, CYLD, DAB2IP, DCP2, DCTN6, DCUN1D3, DCUN1D5, DDIT3, DDIT4, DHX36, DRAP1, DVL1, EFHC1, EIF2AK2, EIF2B2, EIF2S1, EML4, FBXL3, FBXO11, FBXO45, FERMT2, FN1, FNIP2, FOXO1, FOXO4, FSTL1, FYN, FZD4, GADD45A, GATA3, GNL3L, GRK5, GTF2A2, GTF2E2, HDGFL3, HIF1A, HLA-E, HNRNPH1, HSPA1A, IDH1, IL1B, IL36RN, INCENP, INHBA, IRAK1, JUN, KCTD6, KDELR3, KIF2C, KLC3, LIMK1, LMAN2L, LYPD1, MACF1, MAML3, MAP3K20, MAP6, MAPK8, MAPKAPK2, MAPKAPK3, MAPRE1, MARK3, MCL1, MDM2, MED21, MIER1, MYO6, NCSTN, NDE1, NDFIP2, NDRG4, NF1, NFATC1, NFIB, NHERF1, NLRC5, NLRP3, NOCT, NOL3, NOL8, NOTCH1, NPBWR1, NUMB, NUP153, NUPR2, NWD1, OPTN, PARVA, PDE12, PDGFB, PELI1, PFDN1, PGF, PGRMC2, PHLDB2, PIP5K1A, PKMYT1, PLCB1, PLK2, PLPP1, PLPP3, PMAIP1, POFUT3, PPM1L, PPP2CA, PPP2CB, PRKAA1, PSEN1, PSMD11, PSME3, PTK2, RAB3GAP1, RAB6A, RALB, RAN, RAP1A, RAP2C, RC3H2, RELA, RHNO1, RICTOR, RNF126, RNF169, RNF213, ROCK1, RPA3, RPS27A, RRAD, RRAS, RXRA, RXRB, SAR1B, SCAI, SEC14L2, SEC31A, SFN, SGK1, SHMT2, SHOX2, SINHCAF, SKA2, SKIL, SLC25A24, SMAD3, SMARCA4, SMARCD1, SNX25, SPATA13, SPTBN1, SQSTM1, ST3GAL5, STAG2, STARD13, STK38L, STK4, SUZ12, TAOK3, TCF7L2, TCP1, TGFB1, TMEM11, TNFRSF10B, TP53, TRAF6, TRIB2, TRIB3, TRPV3, TXNIP, UBC, UBE2T, UBQLN1, UBR1, UBR4, VCPIP1, VEGFC, VPS26B, WDR75, XBP1, XPC, YEATS2, YTHDF2, ZBED1, ZBTB7A, ZSCAN25

Column: DataSheet5.xlsx-DEGs_ontology-Unnamed_45
Caption: Click here for additional data file
Genes (231): ABI1, ABL2, ADAM9, AGO3, APH1B, ARHGEF5, ATF4, BAG6, BAIAP2, BAK1, BANP, BCL2, BCL3, BHLHA15, BIRC2, BIRC3, BMP4, BRAF, C2CD4A, CAB39, CALR, CAMSAP1, CCDC88A, CCNB1, CCNB2, CCNG2, CD14, CDC34, CDC42EP1, CDCA2, CDCA8, CDK17, CDK19, CEP162, CLASP2, CLEC7A, CNTN1, COPB1, CORO1C, COX18, CPLANE2, CRK, CROCC, CSNK1D, CSNK1G2, CSNK2B, CTBP2, CTDP1, CTNNB1, DAB2IP, DAPP1, DCUN1D2, DDIT4, DHX36, DLG5, DNAJB2, DYNC1I2, DYNC1LI1, ECT2, EFNA1, EGFR, EGR1, EGR2, EIF2AK3, EPHA3, ERBB3, ESR1, EXOC5, EZR, FAR1, FBXW2, FKBP1A, FKBP9, FOSL1, FOXO3, FSCN1, FSTL3, FXR1, FXR2, FYN, FZD2, FZD7, GAS1, GATA3, GATA6, HDAC3, HEATR3, HMGA2, HOXB7, HSD17B1, HSD17B2, HSPA1B, HSPA8, IFNLR1, IL20RB, IQGAP1, IRAK1, IRF1, JAG2, KANK4, KDELR3, KIF2C, KLF2, KLF4, KPNB1, LIF, LMAN2L, LNPEP, LRP6, MAGED1, MAPK3, MAPK8, MEAF6, MED30, MET, MKS1, MRGBP, MST1R, MTAP, MTMR2, MTPN, NAA38, NCSTN, NDFIP1, NEK7, NFKB1, NLRC5, NLRP1, NLRP3, NPC1, NPM1, NR4A2, NUAK1, NUP160, NUP205, NUP88, OPTN, PATZ1, PDGFA, PDGFD, PDZD8, PELI1, PFDN2, PIK3C3, PIP5K1A, PLCG1, PLK1, PMAIP1, PPARA, PPARGC1B, PPP1R15B, PPP2CA, PPP2CB, PRKRA, PROM2, PRRC2C, PSMB7, PSMD12, PSME3, PTK2B, QKI, RAB7A, RACGAP1, RAP2A, RBM22, RHNO1, RICTOR, RNASE7, RNF216, RNF41, ROCK2, RTN4, RUNX1, RXRA, SBDS, SEH1L, SFI1, SHC1, SHMT1, SIAH2, SIK3, SKA2, SMARCA2, SMURF2, SNAI2, SNCA, SNU13, SOCS3, SPRY2, SPTBN1, SQSTM1, ST3GAL6, STK4, STX1A, STXBP3, TAF2, TAF7, TANK, TAOK1, TBC1D13, TBC1D15, TFAP4, TGFB1, THBS1, TLR3, TNFRSF10A, TNIP2, TP53, TP53BP1, TRIB1, TRIB3, TRIP6, TSLP, TTC3, TWF2, TXNIP, TXNRD1, UBC, UBE2J1, UBE2N, UNC119B, VASP, WNT7A, WT1, XRCC5, YTHDF3, ZBTB7A, ZBTB7B, ZNF268, ZNF274, ZNF638

Column: DataSheet5.xlsx-DEGs_ontology-Unnamed_46
Caption: Click here for additional data file
Genes (227): ADAM9, AKAP17A, ALPK1, ANAPC2, APH1B, ARFRP1, ARHGEF5, ARPC5, ATF3, ATG101, B9D1, BAG6, BCL10, BCL9L, BID, BIRC2, BIRC3, BIRC5, BMF, BRMS1, CADM1, CALR, CBFB, CBX6, CCNB1, CD274, CDC42EP1, CDK1, CDK5R2, CDK7, CENPT, COPA, CSNK1E, CTDP1, CTSA, CYCS, CYP27B1, DYNC1LI2, ECT2, EFNA1, EFNA5, EGR4, EIF2AK2, EIF2AK3, EIF3E, ERBB2, EZR, FAM120B, FBXL3, FER, FHDC1, FLRT2, FOXF2, FOXO1, FSCN1, FXR1, FZD4, GADD45G, GAS1, GATA2, GATA6, GBP1, GBP2, GDF15, GNB2, GOSR2, GSR, HACD3, HDGFL2, HNRNPC, HSPA1A, ICMT, ID2, IFT46, IL23A, IL36G, INHBA, IQGAP1, IRAK1, IRAK2, JAG1, JUN, KCTD6, KDELR3, KIFC3, KLHL13, LYN, LYPD3, MAD1L1, MAML3, MAP1A, MAP2K7, MAPK14, MAPK3, MAPK7, MAPK8, MAPRE3, MCL1, MED30, MON1B, MTDH, MTMR4, MVP, NABP2, NDFIP2, NEDD4L, NFKB1, NFKB2, NFKBIA, NLRP3, NOTCH1, NOTCH2, NR1D1, NRAS, NTSR1, NUAK2, NUP50, NUP58, NUP88, NUP98, OPTN, OSGIN2, PARD6A, PDE3A, PDGFB, PELI1, PIK3R3, PIP5K1C, PKMYT1, PLK1, PLK2, PMVK, POM121, POM121C, PPARG, PPARGC1B, PPP2CA, PPP2CB, PRKCQ, PSMA7, PSMB8, PSMD14, PSME4, PTPN11, PTTG1IP, PYM1, RAB1A, RAB4A, RAB6A, RAD21, RARA, RASA1, RCE1, RDH10, RELA, RHNO1, RHOB, RHPN1, RIN2, RNF126, RNF128, RNF213, RNF217, ROCK1, RPF2, RRAD, RREB1, S100A14, SACK1H, SAR1B, SDCBP, SETDB2, SFN, SGK1, SKI, SLF1, SMAD2, SMARCA1, SMARCA2, SMARCA4, SMARCD3, SMURF1, SMURF2, SMYD2, SNAI2, SNX9, SOCS1, SOS2, SOX12, SPRY2, SRC, SRPK1, ST3GAL1, ST3GAL6, STAM, STK3, STRIP1, STRN, STX1A, STXBP3, TAB3, TADA2A, TANK, TAOK2, TBC1D14, TERF2IP, TGFB1, THEM4, TIAM1, TLN1, TP53, TP53BP1, TPPP, TRAF6, TRIB1, TRIB2, TRIB3, TRIM11, UBE2B, VCL, WNT7B, ZBTB7A, ZNF274, ZNF394, ZNF622, ZPR1, ZRANB1

Column: DataSheet5.xlsx-DEGs_ontology-Unnamed_47
Caption: Click here for additional data file
Genes (226): ACER3, ACVR1B, ADCY9, AGO2, ANAPC2, ANGPTL4, ANKRD17, ANKRD27, ARHGEF39, ARHGEF5, ASF1A, ATF3, ATF4, AURKA, BANP, BAZ2A, BCAR1, BCL2, BCL2L11, BICRAL, BMF, BMP2, BMP7, BRAF, CALCRL, CAPRIN2, CCDC88C, CCNB2, CDC34, CDK1, CDK18, CDK5, CDK5R1, CDKN2A, CEBPD, CEP83, CLK1, CLSPN, COPA, CREBBP, CRIM1, CRK, CUL9, DCUN1D3, DDX39B, DKK1, DMTN, DSG2, DVL1, DVL3, DYNC1H1, E2F3, ECT2, EGR1, EIF2AK2, EIF2AK4, EIF3D, EIF4G2, ERBB2, ESR1, ESRRA, FAM120B, FERMT2, FKBP9, FLRT3, FN1, FSCN1, FUBP3, FXR1, FXR2, FZD4, GATA2, GATA3, GGA1, GLIS2, GOSR1, GRK2, GRK5, GSKIP, GSR, HDAC2, HECA, HEXIM1, HIF1A, HIPK1, HLA-E, HNRNPA0, HOMER2, HSPA1B, IFNLR1, IL1A, IL36RN, IL6ST, IRAK1, IRAK2, JUN, KANK1, KBTBD7, KDELR3, KIF20A, KIF2C, LAMB3, LIN54, LSM14A, MAPK12, MAPK3, MAPK8, MAPKAPK2, MAPRE1, MEAF6, MNAT1, MOAP1, MRM2, MSN, MTDH, MYL6, MYO6, NDC80, NDFIP1, NFKB2, NFKBIA, NID1, NLRP3, NR1D1, NTSR1, NUAK1, NUAK2, NUP98, PAFAH1B1, PAK2, PDCD10, PDE12, PDGFB, PFDN4, PFN1, PIP5K1A, PIP5K1C, PLAA, PLD1, PLEC, PLK1, PLPP3, PLPPR2, POLR2H, PPARG, PPARGC1B, PPM1D, PPP2CA, PRODH, PSEN1, PSMB8, PSMD11, PSMD13, PTK2, PUM3, PXK, RAB6A, RAB7A, RAD21, RALGDS, RAP1A, RAP2B, RCE1, RELA, RIC1, RNF216, RNF217, ROCK2, RPS27A, RRAS, S100A4, SAR1B, SDCBP, SEH1L, SEMA4C, SH3RF3, SHMT1, SIK1, SLCO1B3, SMAD2, SMAD6, SMARCA2, SMARCA4, SMURF1, SNCA, SNX5, SNX9, SPRY1, SPTBN1, SRF, ST3GAL1, STAT1, STAT3, STOM, TAB2, TAF1, TAF9, TGFA, TGFB1, TLR5, TMEM129, TP53, TP73, TRIB1, TRIB2, TRIM14, TTL, TWF1, TXNIP, UBC, UBE2N, UBE2V2, USP14, VPS26B, WDR54, WDR81, WFS1, WWTR1, XBP1, XPC, YAP1, YEATS2, ZNF266, ZNF268, ZNF394, ZNF638

Column: DataSheet5.xlsx-DEGs_ontology-Unnamed_48
Caption: Click here for additional data file
Genes (226): ABL1, AP5M1, ARHGAP17, ARPC2, ATG7, ATP6V1D, AURKA, BCAP31, BCAR1, BCL10, BCL2, BCL2L1, BCL9L, BIRC2, BMP2, BMP4, BMPR1B, BRAF, BRMS1L, BUB3, CADM1, CALR, CARD16, CBX8, CCNB1, CD14, CDCA8, CDK19, CDK5R2, CDK7, CEACAM1, CEP70, CIAO3, CLSPN, CNTLN, COPS2, CREBBP, CUL1, CYCS, CYLD, DAB2IP, DCP2, DDIT3, DKK3, DLX1, DNAJB2, E2F2, E2F4, ECT2, EIF2AK3, EIF2AK4, EIF4G1, EPHA2, ERBB2, ESR1, ESRRA, ESYT1, EXD2, EZR, FNIP2, FOXO4, FURIN, FUT1, FXR2, FZD1, GALNT2, GATA2, GATA3, GBP2, GDF15, GNB1, GPD1L, HDAC2, HDAC3, HEXIM1, HNRNPF, HNRNPL, HSD17B2, HSPA1A, HSPA1B, IL33, IL33R, INO80C, INSIG1, IQGAP1, IRAK1, IRAK2, JAG1, JUN, KAT14, KCTD10, KDELR3, KDM5B, KIF18A, KIFC3, KLF3, KLHL18, KPNB1, KRT13, LAPTM5, LARP1, LIF, LMAN2L, MAD1L1, MAPK12, MAPK13, MAPK3, MAPK7, MARK3, MBTD1, MCAM, MDM2, MEAF6, MLLT3, MRPL14, MTMR2, MTMR6, NABP1, NAV3, NDC80, NDE1, NDFIP2, NEDD4L, NEDD9, NHERF1, NLRX1, NOTCH1, NR2F2, NR4A1, NR4A2, NTN1, NUP205, NUP54, NUP98, NUPR2, PA2G4, PAFAH1B3, PARP16, PARVA, PCBP2, PDCD10, PDGFD, PHC2, PHLDB2, PICALM, PIN1, PIP5K1C, PKIG, PLA2G6, PLCG1, PLK1, PLK2, PLPP2, PLPP3, PMAIP1, PPARA, PPARGC1B, PPM1L, PPP2CA, PPP2CB, PRKAR1B, PRKCQ, PSMB9, PSMD12, PSME3, PTK2, PTK6, PTPRU, PYCR2, RAD9A, RAP1A, RDH16, RNASE7, RNF187, RNF217, RNF41, ROCK2, RPS27A, RRAD, RRP7A, SDCCAG8, SEC23A, SET, SFI1, SIAH2, SLF2, SMAD4, SMAD6, SMARCA4, SMURF1, SNCA, SNX8, SOCS1, SOCS3, SSH1, ST3GAL2, STAT3, STK4, STX5, STXBP3, TAB1, TAF9, TGFA, TGFB1, THEM4, TIPARP, TLN1, TMEM231, TP53, TRAPPC1, TRIB1, TRIB2, TRIP6, TXLNG, UBC, UBE2A, UBE2B, UBE2N, USO1, VEGFA, WNT7A, WWTR1, ZFP36L2, ZFPM1, ZNF395, ZNF618

Column: DataSheet5.xlsx-DEGs_ontology-Unnamed_49
Caption: Click here for additional data file
Genes (217): ADRB2, ARL6, ATF3, ATF4, ATP6V0A2, AVEN, B3GALNT2, BAMBI, BBS2, BCL10, BCL2, BIK, BIRC2, BIRC3, CBX4, CCDC61, CDH11, CDK19, CDK5R1, CDKN1A, CENPF, CEP72, CLEC7A, CLIC4, COL1A1, COL4A2, COMMD9, COX18, CREBBP, CRK, CTBP2, DAPP1, DCUN1D5, DDIT3, DIAPH1, DMTN, DPP9, DRC4, EEF2, EFNA1, EGFR, EGLN3, EGR1, EHD1, EIF2AK2, EIF2AK3, EIF2AK4, EIF2S1, EIF4G2, EMG1, EPHA2, EPHA3, EPOR, EPS15, ERCC5, ESRRA, FBXO33, FERMT2, FKBP1A, FLNA, FN1, FYN, FZD1, GADD45B, GALNT1, GAS2L1, GATA2, GATA3, GBP2, GNA12, GNL3L, GNS, GPRIN1, HIF1A, HMGXB4, HNRNPK, HSPA1A, IL22RA1, IL36G, IL6, INO80D, IQGAP1, IRAK1, ITPR3, JUN, KDM5C, KITLG, KLHL13, LARP1, LATS1, LMAN2L, LRIG1, LYN, MAML3, MAP3K20, MAPK13, MAPK7, MAPK8, MAPRE1, MCL1, MDM2, MFHAS1, MICAL2, MKRN2, NDC80, NEDD4L, NFE2, NFE2L2, NFKBIA, NPLOC4, NR1D1, NUP98, PA2G4, PAFAH1B1, PAFAH1B2, PAK2, PDCD10, PDGFB, PDGFD, PDLIM5, PDS5B, PELI3, PEX12, PFDN4, PI4K2A, PIP5K1A, PLA2G6, PLCG1, PLK1, PLK2, POM121, PPARGC1B, PPM1F, PPP2CA, PPP2CB, PRDX2, PRKAA1, PROM2, PSEN2, PSMB7, PSMB8, PSMD11, PSMD14, PSME3, PSME4, PTK2, PTK6, PTPN11, PXN, RAB7A, RAD17, RAP1B, RBCK1, RBM12B, RFX5, RHPN2, RIC1, RIN2, RNF126, RNF139, RNF2, RPS27A, RRAD, RYK, SASH1, SC5D, SCAI, SDCBP, SEC31A, SERTAD1, SETX, SFI1, SIAH1, SKA2, SMAD2, SMAD4, SMAD6, SMARCA2, SMARCA4, SMARCD1, SMARCD3, SMURF1, SNX2, SNX5, SPC24, SPTBN1, SRGAP3, STAM, STAT3, STK3, STXBP3, TAB3, TACSTD2, TAF1, TAF9B, TGFA, TGFB1, TGFB2, TLN1, TMEM129, TMEM98, TNFRSF10B, TP53, TRIB1, TRIB2, UBC, UBE2N, UBE2V2, WAPL, WEE1, WNT4, XBP1, YES1, YWHAE, ZBTB1, ZBTB7A, ZNF268

Column: DataSheet5.xlsx-DEGs_ontology-Unnamed_50
Caption: Click here for additional data file
Genes (211): ADGRG1, ADRB2, ADTRP, ALS2CL, AMIGO2, AP5Z1, ARCN1, ARF4, ARHGEF5, ASAH1, ASF1A, ATF4, BANP, BCAR1, BCL10, BEX3, BMP2, BMP4, BMP7, BRAF, BTBD1, CAMSAP2, CAPRIN2, CCDC88A, CCZ1B, CD274, CDC34, CDCA8, CDK19, CDK6, CHMP4C, CLASP2, CNTLN, CORO1C, CREBBP, CTSA, CUL1, CYP51A1, DCTN2, DDR1, DDX21, DDX5, DHX36, DTX2, ECT2, EGLN1, EGR1, EIF2S1, EIF4G1, EPHA2, EPHA3, ESR1, EXOSC4, FBXO38, FERMT2, FGF19, FGFR2, FIGNL1, FKBP1A, FN1, FNIP1, FZD2, FZD4, FZD7, GADD45A, GATA2, GATA3, GATA6, GATAD2B, GCH1, GNA13, GNB4, GNS, HGS, HILPDA, HIP1R, HNRNPF, HNRNPK, HOXB3, IL6, INHBA, IQGAP1, IRAK1, IRAK2, IRF6, ITGA6, JUN, KIF18A, KLHDC2, KLHL12, KLHL22, LARP1, LDLR, LIF, LTB, LYN, MAP2K6, MAP2K7, MAP3K21, MAPK13, MAPK7, MAPK8, MCL1, MEAF6, MEX3D, MOAP1, MTM1, MTMR4, MYH9, MYL12B, NAPG, NDC80, NDFIP1, NDRG1, NEDD9, NEK7, NF1, NFKBIA, NHERF1, NOTCH1, NOX4, NR1D1, NR1H3, NUAK2, NUP88, NUP98, OPTN, OSBPL9, PA2G4, PAFAH1B1, PARP10, PDCD10, PDE3A, PDGFB, PDGFD, PDS5A, PDZD8, PER1, PHF1, PIK3R3, PIP5K1A, PIP5K1C, PIR, PKMYT1, PLA2G6, PLCG1, PLK1, PLPP1, PODXL, POLR2L, PPARD, PPM1A, PPP2CB, PSEN1, PSMB9, PSMC6, PSMD12, PSMD14, PSME4, PTK2, RAB7A, RALGDS, RAN, RANBP9, RELA, RGCC, RHNO1, RNF139, ROBO4, SAR1B, SCN2A, SDCCAG8, SETX, SFI1, SKI, SKIL, SMAD2, SMAD3, SMARCA2, SNCA, SNX2, SOCS1, SOD2, STAG2, STXBP4, TAB2, TAF1, TAOK1, TAOK3, TIMM50, TLR3, TOR1A, TP53, TRIM14, UBA6, UBE2V2, UBQLN4, VANGL1, VEGFA, WAPL, WNT7A, XBP1, YES1, YWHAE, ZBED3, ZFP36L2, ZNF146, ZNF24, ZNF263, ZNF268, ZRANB1

Column: DataSheet5.xlsx-DEGs_ontology-Unnamed_51
Caption: Click here for additional data file
Genes (208): ABR, ADGRG1, AFAP1L2, AFDN, AFG2B, AKIRIN2, ALAS1, ALPK1, ANKRD28, ANP32A, ARF6, ARL6, ASF1A, ASH2L, ATF3, ATF4, ATF7, ATG7, ATP23, AURKA, AXL, BBS2, BCL10, BCL11A, BCL2L2, BFAR, BIRC3, BMP2, BRCC3, BTBD1, CCNB1, CCT6A, CD44, CEBPB, CENPA, CENPK, CENPT, CEP192, CHD7, CITED2, COL5A1, CREBBP, CTSA, CUL4A, DAB2, DAB2IP, DCTN6, DCUN1D3, DHX36, DIAPH3, DVL3, EFNA1, EHD3, EIF2AK2, EIF2AK3, EIF2S1, EPHA3, ERCC1, ESR1, FDX1, FOXA2, FOXF2, FURIN, FXR1, FZD8, GADD45G, GATA2, GATA3, GNS, GRHL3, GRPEL1, GSN, HDAC2, HIF1A, HIP1, HNRNPH3, HNRNPK, HSPA8, HSPH1, ICMT, ID2, IGF2BP1, IL1B, INPP5D, IRAK1, IRAK2, IRF2BP1, JAG2, KIF18A, KITLG, LARP6, LRP6, LRP8, LYN, MAD1L1, MAP3K1, MAP3K3, MAPK3, MAPK7, MBTPS1, MDM2, MEF2D, MTMR2, MYD88, NDC80, NFKB1, NFYA, NHLRC1, NLK, NLRC5, NR1D1, NRAS, NUAK1, NUP98, PAFAH1B1, PAK2, PBX3, PDCD10, PDGFD, PER2, PHC2, PIK3R3, PIN1, PLAA, PLD1, POLR2H, PPM1B, PPM1D, PPP1R13B, PRDM15, PRDX2, PRNP, PROC, PRR5, PSEN1, PSMB8, PSMC4, PSMC6, PSMD13, PSME3, PTK2B, PTK6, PTPRA, PUM1, RAB7A, RACGAP1, RALGDS, RBCK1, RNPS1, ROCK1, ROCK2, RPS27A, RTF1, S100A11, SACK1D, SAV1, SEH1L, SH3RF2, SIAH1, SINHCAF, SKI, SMAD3, SMAD4, SMAD6, SMARCA2, SMARCA4, SMURF1, SMURF2, SNCA, SNX27, SON, SP3, SRGAP1, SSB, STAT3, STRN, STX17, STX5, TAB1, TADA2A, TAF15, TFAP2A, TGFB1, THEM4, TIMM50, TOLLIP, TRAPPC4, TRERF1, TWF2, UBC, UBE2S, UNC119B, VEGFA, VEGFB, WAPL, WTIP, WWTR1, XBP1, XPA, ZBTB7B, ZDHHC9, ZFP36L1, ZNF143, ZNF26, ZNF263, ZNF268, ZNF274, ZSCAN25

Column: DataSheet5.xlsx-DEGs_ontology-Unnamed_52
Caption: Click here for additional data file
Genes (204): ABI1, ADAMTS15, ALPK1, ANLN, APOBEC3A, ARHGAP17, ARHGAP21, ARHGEF35, ARPC2, ARPP19, ATF3, ATF4, ATG5, AZIN2, BAIAP2, BAMBI, BCL10, BCL2L1, BCL9L, BLOC1S3, BMP4, BMP7, CAMK2N2, CAMKK1, CARD11, CBX6, CD59, CDK12, CDK2, CDK2AP2, CDKN1A, CDKN2C, CENPL, CEP76, CETN2, CHD6, CORO1C, COX18, CREBBP, CSNK1A1, CTBP2, CTNNB1, CTSA, CYP27B1, DCUN1D4, DEDD2, DHFR, DHRS2, DLL4, DVL1, DYNC1H1, DYNC1I2, EIF2AK2, EIF2AK3, EIF2AK4, EPHA2, ERBB3, ERBIN, ERCC4, FER, FGF19, FIGNL1, FMNL3, FN1, FOXO3, FXR2, FYN, FZD4, GATA2, GATA3, GATAD2A, GLI1, GRSF1, GTF2E1, HDAC2, HDAC3, HEATR3, HIF1A, HMGA2, HSF1, ICMT, IFT22, IGF2BP1, IL33, IL36G, IL36RN, IL6, IRAK1, IRAK2, ITCH, JAG1, JAG2, KIF18A, KIF18B, KPNB1, LATS2, LNPEP, LYN, MAFG, MAGED1, MAML3, MAP2K6, MAP2K7, MAPK14, MAPK3, MDM2, MEAF6, MEIS1, METAP1, MICALL1, MOAP1, MOB1B, MTMR6, NFATC1, NFATC3, NFKB1, NFYA, NHLRC1, NINJ1, NR1D1, NR1H2, NR2F2, NRAS, NTSR1, NUAK1, NUP160, NUS1, OSBPL7, PAFAH1B1, PAG1, PDGFB, PIP5K1C, PLCG1, PNKP, POM121C, PPM1G, PRDX2, PSEN1, PSME4, PTK2, PTPRJ, PUM3, RACGAP1, RAN, RAP1A, RAP1B, RAPGEF3, RARG, RBBP4, RBCK1, RELA, RGCC, RHNO1, RPA1, RPS27A, SAR1B, SDC1, SDCCAG8, SET, SETX, SH3RF2, SLC44A2, SMAD2, SMAD3, SMARCA4, SMURF2, SNAI2, SNW1, SNX2, SNX9, SOCS6, STAG2, STAT1, STRN, TAF13, TANK, TAOK2, TCF7L2, TGFB1, THBS1, TMEM98, TNFRSF10B, TNFSF15, TOR1A, TRAPPC10, TRIB1, TRIM11, TXNIP, UBC, UBE2B, UBE2N, USP14, VEGFA, VPS26B, WNT6, WWTR1, XBP1, XRCC5, YEATS2, YKT6, YWHAB, ZBTB1, ZNF26, ZNF268

Column: DataSheet5.xlsx-DEGs_ontology-Unnamed_53
Caption: Click here for additional data file
Genes (192): AGO3, AKIRIN1, ANAPC2, AP2B1, AREG, ATF4, ATG5, ATG7, BCL2, BFAR, BIRC2, BMP2, BMP4, BMP6, BRAF, BRMS1L, BTG1, BTG3, CALR, CAMKK2, CBLL1, CBX4, CCDC88A, CCNB1, CCNY, CDK1, CDKN1A, CDKN1B, CENPF, CLASP2, COPB1, CREBBP, CSRNP1, CTNNB1, CUL1, CUL4A, CYP27B1, DAB2IP, DCTN2, DIAPH1, DTNBP1, DTX4, DYNC1I2, ECT2, EDEM1, EGR1, EHD4, EIF1, EIF2AK2, EIF2AK3, EIF4EBP1, EIF4G1, FERMT1, FGD4, FGFR3, FLNA, FN1, FOXO1, FZD4, GADD45A, GATA2, GNL3L, GRPEL2, GSK3A, GTF2E2, HIF1A, HMGB2, HMOX2, HNRNPC, HNRNPF, HNRNPL, HOXB7, HSPA9, ID2, IFT122, IGF2BP3, IL6, IQGAP1, IRAK2, ITGB1, JUN, KIF4A, LARP1, LYN, MAGED1, MAP2K7, MAPK3, MAPK7, MARK3, MBTD1, MNAT1, MSN, MTDH, MTM1, MYO6, NCSTN, NDE1, NEDD4, NFATC2, NFKB1, NHERF1, NHLRC1, NLGN1, NLRX1, NR1H2, NUP205, NUP58, OSBPL7, PBX1, PBX3, PCDHB16, PDE3A, PEX11A, PEX13, PHLDB2, PLCG1, PLK1, PLK2, PODXL, POFUT3, PPARG, PPM1F, PPP2CA, PPP3R1, PRDX1, PRDX2, PRKAG2, PRNP, PROM2, PRPF38B, PSEN1, PSIP1, PSMA7, PSMB8, PSMB9, PSMC4, PSMD11, PSMD13, PTK2, PTPN11, PTPN6, PTPRK, RAB11A, RAB1A, RACGAP1, RAP1A, RBBP4, RBCK1, RELA, RETREG1, RPS27A, RREB1, SDC1, SDCCAG8, SECTM1, SKA2, SMAD6, SMARCA4, SMURF1, SNRK, SNX25, SORBS3, SPC24, STAG2, STRN, TAB3, TAF1, TAF11, TAF9B, TAOK3, TGFB1, TIMM50, TNFRSF10A, TP53, TRAPPC1, TRIP6, TXNRD1, UBA2, UBC, UBE2A, UBE2B, UBE2S, UBE2V2, VEGFC, VTI1A, WDTC1, WFS1, WWTR1, XPC, YKT6, ZBTB7A, ZNF274

Column: DataSheet5.xlsx-DEGs_ontology-Unnamed_54
Caption: Click here for additional data file
Genes (194): ACD, ADGRG1, AMIGO2, ANGPTL4, ARHGEF37, ARL6, ATF3, AZIN1, BBC3, BCAP31, BCAR1, BCL3, BIRC3, BLOC1S3, CAPZA1, CBX8, CDKN1B, CDKN2A, CHMP2B, CNTN1, COL18A1, COPA, CPEB4, CRB3, CYP27B1, DAB2, DCUN1D2, DDX3X, DHFR, DIAPH3, DLG5, DVL1, DYNC1I2, EDEM1, EGLN1, EGR1, EGR2, EIF6, ERBB2, ESR1, FBXO45, FGF19, FGFR2, FGFR3, FLI1, FOSL1, FOXO1, FRMD8, FUCA1, FXR1, FYN, FZD8, GADD45G, GATA2, GNA13, GNG12, GOSR2, GRPEL1, GRSF1, GSK3B, HIF1A, HIP1, HIP1R, HIPK1, HMOX2, HNRNPC, HNRNPK, HOXC10, HSP90AB1, HSPA8, IGF2BP2, IGF2BP3, IL20, IL36G, IL36RN, IL6, IL7R, ING1, JUN, KLHL22, LARP6, LCN2, LYN, MAFK, MAP2K6, MAP2K7, MAPK7, MARK4, MBTD1, MCL1, MDM2, METTL4, MICALL2, MNAT1, MT1E, MTA1, MTM1, MTMR9, MYO6, NECTIN3, NEK8, NF1, NFATC1, NFKB2, NFKBIB, NR1H3, NR2F2, NRBF2, NTRK2, NUP153, NUP205, NUP98, PAK2, PARD6A, PDCD10, PDGFB, PELI3, PIN1, PKD1, PLK1, POLR2L, POM121, POM121C, PORCN, PPARGC1B, PPP2CA, PPP2CB, PPP3R1, PRDX1, PSEN2, PSMA7, PSMD12, PSMD14, PTK2, PTK6, PTPRJ, RAB10, RACGAP1, RBCK1, RHBDD2, RHOBTB2, RNF146, RPA2, RPS27A, RSF1, SATB1, SBNO2, SEC24B, SETX, SH3RF3, SHOX2, SIAH2, SKA2, SMAD4, SMAD6, SMARCD3, SMURF2, SNAI2, SNW1, SPTBN1, SQSTM1, SRPK1, STAG2, STAT1, STAT3, STK24, STK26, STX1A, TAB2, TAF5L, TCF7L2, TGFB1, TOP2A, TP53INP1, TPPP3, TRIM11, TXNRD1, UBC, UBE2A, UBE2F, UBE2N, UBE2S, UBE2W, VANGL2, VCL, VTI1A, WWTR1, YWHAE, ZBTB7A, ZNF24, ZNF263, ZNF268, ZNF622, ZYX

Column: DataSheet5.xlsx-DEGs_ontology-Unnamed_55
Caption: Click here for additional data file
Genes (189): ABL2, ABR, ACTR1A, AGO2, AHCTF1, ANKRD17, AREG, ARF4, ARHGEF39, ARPC5, ASAP1, ASXL1, ATF4, ATG101, ATP8B1, BCL2L1, BMP4, BRAF, CALR, CAPZA2, CD55, CDCA8, CDK1, CDK5, CDKN2AIP, CEBPD, CGN, CHD3, CHMP2B, COL1A1, CRLF3, CTNNB1, CUL1, CUL4A, CUL9, DAB2IP, DDIT3, DDX3X, EDEM2, EGR1, EGR2, EIF2AK3, EIF2AK4, EIF4E, ERBB2, ERCC5, FARP1, FERMT2, FGF19, FGFR2, FKBP1A, FMNL2, FUCA1, FZD2, FZD7, GATA6, GCLM, GMEB2, GNL3L, GOSR1, GRPEL2, GSK3A, GTF2H5, HDAC9, HELZ2, HIF1A, HNRNPC, HPRT1, HSPA1A, HSPA9, IGF2BP2, IL24, IL6, INPP5J, JUN, KANK1, KAT14, KDM5B, KITLG, KLF4, KLHL21, KRAS, LAPTM5, LMNB1, LRP8, LYAR, MAP2K6, MAP2K7, MAP3K1, MAPK3, MAPK8, MDM2, MFHAS1, MKS1, MOV10, MYBBP1A, MYD88, MYO6, NCKIPSD, NDC80, NEDD4L, NFKB1, NR1D1, NR1H3, NRBF2, NUP153, NUP205, PAIP2, PBX1, PDS5B, PIK3R3, PLCG1, PLK3, PLXNA2, POM121, PPP2CA, PPP2CB, PPP3R1, PRNP, PRPF38B, PSEN1, PSMB8, PSMB9, PSMD11, PSMD13, PTCH1, PTK6, PTK7, PTPRU, RAB14, RAB29, RACGAP1, RAD21, RAD52, RAP1A, RAPGEF3, RECQL5, RGL2, RNF213, RPL17, RPS27A, RRAS, RXRB, S100A11, SCAI, SDCBP, SEC24A, SEH1L, SH3RF2, SHH, SIAH1, SIAH2, SMARCA4, SMURF1, SMYD2, SNAI2, SNAPIN, SNW1, SNX9, SPATC1L, SPRY2, SRGAP3, STC2, TAB1, TAF15, TANK, TAOK1, TARBP2, TBC1D13, TGFB2, TIMM50, TJP1, TMF1, TNFAIP1, TNFAIP3, TNIP1, TOLLIP, TOP2A, TOR1B, TRIM11, UBC, UBE2N, UBE2W, VSIR, WNT6, XBP1, ZBTB35, ZNF268, ZRANB1

Column: DataSheet5.xlsx-DEGs_ontology-Unnamed_56
Caption: Click here for additional data file
Genes (193): ABL2, ACBD5, ACER3, AHCTF1, ANAPC2, ARHGAP21, AURKA, AXL, BCL2, BMP2, BMP7, CANT1, CASP9, CCDC88A, CDK1, CDK14, CDK9, CDKN1A, CDKN1B, CENPK, CEP70, CEP83, CHD1, CHD2, CITED2, CYP27B1, DAB2, DAB2IP, DBNDD1, DCAF13, DCTN2, DHX36, DTX2, DVL3, EGFR, EGR3, EIF2AK3, EIF4G1, EIF6, EPAS1, EPHA2, ERBB3, ERLIN2, ESM1, FER, FERMT2, FGF19, FGFR3, FHL1, FKBP1A, FLI1, FMNL3, FN1, FOXF2, FXR2, GADD45B, GFPT2, GNA12, GRK5, HACD3, HAS2, HK2, HMGA2, HMGXB4, HOXC13, ID2, IL6, IRAK1, JAG1, JUN, JUND, KLHL18, KLHL22, KRT16, LIMS1, LITAF, LYN, MAD2L2, MAML3, MAP2K6, MAP3K13, MAPK14, MAPK3, MAPK8, MED13L, MOB2, MTMR4, MYD88, MYO6, NDRG4, NFE2L2, NFKB1, NFKBIA, NFYA, NLRC5, NR1D1, NR4A1, NTSR1, NUP88, PAIP2, PDCD10, PDPR, PIP5K1C, PLK1, PMM2, POM121, PPARGC1B, PPM1G, PPP1R11, PPP2CB, PRDM10, PRDX2, PSEN1, PSMA7, PSMB8, PSMB9, PSMC6, PSMD12, PSMD14, PTK2, PTPRJ, RAB11FIP4, RAB18, RAD17, RALGDS, REST, RITA1, RNASEL, RNF138, RNF20, RNF216, ROBO1, ROCK1, RPS27A, RREB1, RTN4, SDK2, SEC31A, SEH1L, SERBP1, SETX, SFN, SH3RF2, SKI, SLC44A2, SMAD3, SMAD4, SMURF1, SMYD2, SNAI3, SPIRE1, SPRY1, SPRY2, SPTBN1, SRGAP1, ST3GAL5, STAM, STK38L, STOM, STX6, TAF1, TANK, TAOK2, TFAP2A, TGFB1, THRA, TMEM117, TMEM9, TMEM98, TOR1B, TP53BP2, TTBK2, TUBA1A, TUBGCP2, UBE2M, UBE2S, USO1, USP36, VEGFA, VTI1A, WAPL, WDTC1, WFS1, WWTR1, XBP1, XRCC5, ZBTB1, ZBTB35, ZFP36L1, ZNF146, ZNF268, ZNF395, ZPR1
